Paper: PMC10030784 (part 5 of 8)
Gene lists read by software from the paper's tables and supplementary files (Rummagene). Names were converted to human gene symbols, whatever the organism studied; row order is not kept.

Column: 41598_2023_31797_MOESM13_ESM.xls-Table_S12-Unnamed_17
Caption: from SLC8A2, which were targeted to 3710 miR targets (Supplementary Fig. S4, Supplementary Table **S12**)  Supplementary Table S12
Genes (687): GPR132, GPR63, NRAS, CANT1, STX17, IQCB1, MAP3K2, RNF38, GALNT1, B3GNT7, ZNF710, PLEKHG7, SBK1, DCAF15, SMUG1, ZNF583, MLLT10, HMGA2, CEBPD, CDC42SE1, RRP1B, AMER3, AMT, IL13, HIF3A, ALKBH1, DDI2, RAMAC, PLA2G15, TRANK1, RNF7, PRKAA2, SCD, VAV3, SLC25A32, CACFD1, MED8, MEIS2, HOXD1, PRKAR2A, PPP3CA, RORC, COL14A1, UTRN, MTUS1, FAS, CDV3, ZNF473, SLC52A3, DKK3, LDB1, ZC3H10, PLEKHO1, CYB561D1, ADIPOR2, VGLL3, COL15A1, PRDM1, CADM2, SKIL, MARCHF9, SEMA4C, ACSL6, BTF3L4, SLC5A9, CPEB2, HOXA1, OSMR, PARP8, SREK1IP1, ACVR1C, GDPD1, C19orf47, MXD1, EOGT, RB1, SALL3, LIPH, GOLGA7, RCN1, KCTD16, CALM1, PMAIP1, ATOSB, PXMP4, FZD3, CCL3, EEF2K, GRPEL2, THRSP, DUSP9, SEMA4G, HABP4, RAB40C, KLHDC8B, KLF9, ASAP1, TMEM234, XKR7, HOXB1, PDP2, ZNF784, SLC8A2, VSNL1, FASLG, OSBPL3, TMEM121B, CPEB1, ZBTB39, USP21, FKRP, GLRX, THAP9, LBH, WASL, SMARCAD1, CHUK, INTS6L, ZCCHC3, NEK9, UBE2G2, E2F6, TMEM65, CPD, WARS2, HAS2, KREMEN1, TMPRSS2, TGDS, ADRB1, P2RX1, PLXNC1, CCNJ, BTBD9, HAND1, KCTD17, LPGAT1, ARID3A, CYP46A1, PRKAB2, PLA2G3, CALN1, TECPR2, EFHD2, GNAL, BIN3, BTG2, SALL4, ETV3, PTAFR, BZW2, WNK3, LRRC20, DUSP22, SLC6A1, PKIA, CTPS1, LRRC8B, PANX2, GPR157, KCTD10, ICOS, BSND, RIMOC1, CTDSPL2, SLC30A6, SWT1, TEAD3, P4HA2, RDH10, ABCB9, RNF44, SLC30A4, TSPEAR, PIGA, CTNS, RASGRP1, ADAMTS5, POGZ, TTC31, ARHGEF15, ZNF70, NEK3, KDM3A, HECTD2, DTX4, DUSP16, CASP5, SP8, TMEM255A, STARD3NL, NPEPL1, USP44, COL4A2, EGLN2, RTL9, RAG1, MAPK6, EPHA3, CCDC71L, BRWD3, SLC6A5, IGF2BP2, NXT2, KLK10, NME6, LGR4, KIAA1958, KCNC2, BACH1, GPR61, MSN, CD86, TGFBR3, DDX19B, GATM, MEF2D, RBMS1, TRIM71, GOLGA4, ZNF879, DUSP4, TRIM41, HDX, SLC60A1, ULK2, HOOK1, CCSAP, KLHL13, TNFSF9, SPINDOC, COL4A6, BLOC1S5, CLP1, CEMIP2, GNPTAB, SLC25A24, DMP1, ZNF391, TBX5, GEMIN7, CRK, AEN, ADAMTS8, SOX13, PDE12, CDC25A, GAN, EDEM3, NOVA1, MBTPS2, MED28, MARS2, PPARGC1B, MIOS, DLST, PCTP, FNIP2, PGRMC1, PI4K2B, SLC6A15, SEC16B, CLDN12, WNT9A, GALC, DAPK1, PSORS1C2, CCNY, USP38, RASL10B, AGO4, DCUN1D2, ADRB2, IRS2, RFX6, MYCBP, ESPL1, NEFM, RUNX1T1, CRY2, ZNF451, PLEKHH1, RAB11FIP4, PITPNM3, IGF2BP1, MED6, FZD4, SNX30, GALNT2, AKAP19, ENTREP2, SUCLG2, GPAT4, FIGN, RNF20, PPP1R16B, RUFY3, SMIM3, CHSY3, SLC12A9, GDF6, KPNA5, CDH22, STRBP, IDH2, ZBTB5, HIC2, ERGIC1, ATG16L1, NRK, CCNF, MDM4, DIAPH2, SOCS4, ARG2, PRRX1, SURF4, CEP135, MIB1, CDCA8, BZW1, DAGLA, IGDCC3, ACP3, RPUSD2, GPR156, PCDH20, CPEB4, MMP11, GPCPD1, UFM1, TMC7, ATP2A2, ZPLD1, ZC3H3, TMPPE, PKN2, SNN, NGF, FAM135A, SEC14L1, DPP3, BCL7A, GPR137, EPHA4, TBKBP1, TMEM41A, NKIRAS2, LRIG3, STEAP3, ADAM15, TSC22D2, PARM1, IGF1R, DLGAP4, CERCAM, TARBP2, APBA1, E2F5, SIRAL2, TMOD2, APPBP2, KCNQ4, LSM11, LCOR, COL1A2, RNFT1, STX3, SLC2A12, EDN1, UGCG, CASP3, RBFOX2, MAP3K1, NAA20, ZNF689, LBR, YOD1, THBS1, ATPAF1, TAB2, CD200R1, ZBTB16, LMX1A, SLC4A4, SCN4B, ABHD17C, PBX3, SLC25A4, ARHGAP28, UHRF2, RRM2, ARID3B, PDHB, COIL, CHD7, LIPT2, HS2ST1, XKR4, AKAP6, SYNCRIP, SLC30A1, COL27A1, SPRED3, ZNF10, WDR37, ATP8B4, AP1S1, SYT1, ELOVL4, PEG10, TGFBR1, HSPE1-MOB4, POLR2D, GRID2IP, FAM222B, KIF2A, SLC35D2, PRPF38B, NID2, CACNB4, ZNF200, ZBTB8B, COL1A1, GIPC1, ANKRD46, GALNT15, PLEKHA8, GPATCH3, ZNF641, PBX2, SENP5, SLC25A27, OSTF1, SLC16A10, BACE2, ACAP3, LINGO1, PCGF3, CCNJL, CSRNP3, PDGFB, CHRNA7, DDX19A, BEGAIN, TTL, DTX2, YPEL2, CPED1, CRTAP, TMEM143, MOB4, LIMD1, ARL5A, CCL3L1, ATXN7L3B, STIMATE, WNT9B, S100A8, PXT1, LIN28A, ADAMTS15, STAB2, RSPO2, MYO1F, TRIM17, EEA1, IKBKE, SLC5A6, COL9A3, SECISBP2L, CCND1, GPR26, PALD1, AFF2, CCDC144A, PIGU, CNTRL, IGDCC4, CRCT1, CAPN3, POTEG, CLASP2, ZFYVE26, HIC1, SENP2, GREB1L, SPRYD4, VSTM5, MIEF1, SMC1A, ZBTB26, TRIB1, BMP5, ANGPTL2, ARHGEF38, CCL7, ICMT, CACNG4, HTR1E, ABCC10, ARL4D, RTCA, C8orf58, INSR, XKR8, IGF2BP3, MYCN, MAP3K13, SYT2, PRMT2IP, POTEM, BLOC1S6, CDIN1, KCNJ11, IMPG2, ERCC4, ASPNAT, STOX2, PAPPA, TLNRD1, SLC66A1, SOCS1, LIMK2, DPF2, GCNT4, PIAS4, ARL6IP6, ARK2C, COL24A1, ZNF202, NEXMIF, PLPP6, PLXND1, RICTOR, TMEM26, LIN28B, LOXL4, SULF2, CASKIN1, RALB, BCL2L1, PARD6B, ZNF275, ELP1, TNFRSF1B, ZNF512B, PALM3, ITGB8, CPA4, CCR7, PEX11B, USP6, CYP19A1, RGS17, PLD3, ZNF697, DHX57, LYVE1, TSC1, DUSP1, BCAP29, AGO3, DPH1, HBEGF, NR6A1, NIPAL4, HMGA1, ST3GAL1, TP53, CBX2, KCNJ3, ZNF516, SLC20A1, GTF2I, PPP2R2A, DNAJB9, COL9A1, DIPK2B, EMB, PRR18, GHR, IGLON5, PDPR, MGA, NME4, YY1, ADRB3, ISLR, HOXC11, ABCC5, TET3, SLC9A9, GNG5, USP47, ACER2, GK5, CEP164, FOXP2, LUC7L3, APBB3, GXYLT1, GYG2, SPIRE1, TSPAN18, CDC34, LIMD2, RDX, KLHL31, DYRK1A, TRABD, NDST2, RAB15, TTLL4, FRMD4B, BEND4, BCAT1, DPH3, DPYSL3, DNAAF9, SMCR8, C3orf52, ZNF280B, RGS16, XRN1, KLHL23, POU6F2, E2F2, CHRD, IGSF1, MAP4K3, SNAP23, GABRA6, ZNF341, KCTD21, YBX2, SEC31B, ITGB3, GAS7, PTPRU, ZC3HAV1L, KCNC1, SH2B3, CPSF4, VASH2, NKD1, MYORG, FSD2, ZNF774, EIF4G2, VPS26B, CCL3L3, PRSS22, STK40, GSG1L, ETNK2, SKIDA1, ARHGEF7, AHCTF1, ELF4, SLC1A4, SLC25A18, GALE, NSMCE2, THRA, FBXO32, IL10, ARHGAP20, CDKN1A, PBX1, CFL2, XK, FNIP1, SAMD12, INPP5A, TXLNA, SCYL3, ARRDC4, TNIK, PRDM5, AMOT, NHLRC3, PCDH19, TIMM17B, LRIG2, RIOK3, AIFM1

Column: 41598_2023_31797_MOESM13_ESM.xls-Table_S12-Unnamed_18
Caption: from SLC8A2, which were targeted to 3710 miR targets (Supplementary Fig. S4, Supplementary Table **S12**)  Supplementary Table S12
Genes (691): PPARGC1B, CDCA8, BACH1, HOXC11, TMEM26, RAB11FIP4, RDH10, EPHA3, ZNF784, EPHA4, TSPEAR, ADAM15, NEXMIF, FNIP2, FBXO32, TTL, AP1S1, GOLGA4, HABP4, CCL3L1, CERCAM, GALNT2, ERGIC1, DPYSL3, CCDC144A, SOCS1, PARD6B, GALNT15, USP6, ETV3, HBEGF, OSMR, DDI2, TEAD3, COL4A2, TRIM71, SALL4, IGDCC3, STX3, EMB, BMP5, CPEB4, GRID2IP, BIN3, KDM3A, DMP1, IL13, KCNJ11, GPR132, RCN1, NPEPL1, TMEM234, ARL4D, CHRNA7, SENP2, UBE2G2, CCNJL, ATP2A2, PITPNM3, ZNF473, RRM2, ZNF774, PPP1R16B, AHCTF1, LOXL4, ANGPTL2, GPR26, STARD3NL, TLNRD1, GPR63, HDX, ARHGEF7, ZNF200, DDX19A, CADM2, SOCS4, DNAJB9, HMGA1, LRRC20, DUSP16, RNF44, ZBTB26, ASPNAT, NRAS, HIC2, SLC30A4, PI4K2B, CCSAP, VSNL1, CHRD, SURF4, RGS16, SLC35D2, ATP8B4, OSTF1, FZD4, TRANK1, SLC8A2, MOB4, MBTPS2, SH2B3, MYCN, DHX57, MED6, GREB1L, KCNQ4, IGDCC4, DLST, TMEM255A, TNFRSF1B, LPGAT1, GNPTAB, GNG5, GAS7, SLC16A10, NKIRAS2, LUC7L3, APBB3, SLC5A6, GRPEL2, BTF3L4, NHLRC3, GTF2I, ISLR, CEBPD, GYG2, IGLON5, EEF2K, PRPF38B, ZC3H10, PKIA, TGFBR3, ATPAF1, DPH1, DLGAP4, HOOK1, HOXA1, TSPAN18, SOX13, TRIM17, WNK3, ZFYVE26, RAMAC, PALD1, ABCB9, ATXN7L3B, IGF2BP2, SLC60A1, ASAP1, MED8, ZNF516, VGLL3, DDX19B, SLC25A24, ZNF275, PTPRU, PKN2, CCL3L3, TBKBP1, PCDH20, PDHB, SLC6A15, GLRX, EDN1, SNAP23, CLASP2, CTDSPL2, CACNB4, SIRAL2, ANKRD46, KLHL23, XKR8, MAP3K13, PRR18, ARRDC4, PANX2, CALN1, CRCT1, AEN, FAS, MAP3K2, SLC12A9, GPCPD1, WNT9A, CDIN1, ARHGEF15, NXT2, ACAP3, KCNC2, RBFOX1, RALB, ZNF689, TRIM41, CYB561D1, RASL10B, ELOVL4, DPH3, CTNS, GATM, DUSP9, PRSS22, KCNJ3, VPS26B, CCNJ, MEF2D, RFX6, USP47, PBX1, IKBKE, RAG1, KLHL31, SNX30, HMGA2, ZC3HAV1L, CPEB2, TMPPE, CAPN3, PTPRD, CEMIP2, MSN, HAND1, RNFT1, PDE12, TMEM143, DTX2, SLC4A4, EDEM3, CDKN1A, ADRB3, SCYL3, KLHDC8B, PPP3CA, SLC9A9, C19orf47, COL15A1, IQCB1, ZNF710, HS2ST1, FNDC3A, PXMP4, KREMEN1, CNTRL, IL10, ARID3A, NEK9, SLC25A4, USP44, MMP11, MAP4K3, ZBTB8B, ACSL6, KCNC1, THAP9, IRS2, UGCG, COL9A1, NME6, RDX, SLC25A18, PEG10, SNN, LRIG2, HOXB1, STK40, SLC52A3, CCNF, GK5, DUSP4, MIB1, ESPL1, B3GNT7, RBMS1, AGO4, SPRED3, ZBTB5, FIGN, SLC20A1, PRMT2IP, PDGFB, YBX2, CDC25A, COL24A1, PRKAR2A, SKIL, ADRB1, FNIP1, SENP5, YY1, NAA20, POLR2D, CHSY3, MAP3K1, CDC42SE1, MGA, TNFSF9, WNT9B, FAM222B, ADAMTS5, IGSF1, ATOSB, POTEM, GOLGA7, CPEB1, TECPR2, SLC30A6, SLC5A9, LMX1A, TTLL4, IDH2, MYO1F, SPRYD4, NGF, GIPC1, CACNG4, RGS17, FOXP2, RPUSD2, NOVA1, CLDN12, CD86, ARHGAP20, SMARCAD1, SAMD12, STOX2, CYP46A1, SLC30A1, NKD1, FASLG, YPEL2, PTAFR, COL9A3, LIMK2, DTX4, FZD3, RIMOC1, PLEKHO1, RNF20, DYRK1A, GPR156, ARHGAP28, PLD3, DCUN1D2, BLOC1S5, MEX3A, DUSP1, RB1, WASL, GABRA6, ZNF391, SPIRE1, PEX11B, C3orf52, BACE2, ZNF341, PGRMC1, LBH, ETNK2, KIAA1958, AFF2, PBX2, SEC16B, S100A8, AIFM1, ITGB3, TIMM17B, PLEKHG7, NSMCE2, IMPG2, RTL9, ST3GAL1, SMUG1, LIN28B, XK, SLC2A12, CHD7, EIF4G2, BCL7A, NHLRC2, ZNF70, SULF2, SYT1, CYP19A1, RAB15, KLK10, EFHD2, DIPK2B, GXYLT1, CSRNP3, PDPR, PSORS1C2, TMPRSS2, CPA4, CEP135, NID2, IGF2BP1, POU6F2, PLXNC1, SYNCRIP, PIAS4, ZNF512B, TMEM65, COL4A1, TARBP2, LIPT2, ADIPOR2, MXD1, ZNF451, DAPK1, KIF2A, ERCC4, LSM11, SEMA4G, GALNT1, CLP1, CASP5, PARM1, SYT2, KCTD17, BCAT1, MARS2, DIAPH2, TRABD, LINGO1, SLC1A4, UTRN, YOD1, MIOS, LRRC8B, CCDC71L, COL27A1, ZNF583, GALC, CASP3, TMOD2, ARID3B, CPED1, AMER3, RSPO2, COIL, NME4, CDH22, ZC3H3, TXLNA, COL14A1, MYORG, CBX2, TBX5, PCGF3, SEMA4C, PLEKHA8, ICMT, ARG2, HOXD1, PAPPA, PMAIP1, XKR4, BTBD9, P4HA2, TMEM41A, ABCC5, AKAP6, C8orf58, BSND, ATG16L1, FRMD4B, SMCR8, TP53, PRKAB2, SPINDOC, CD200R1, BTBD3, GAN, AMT, KLF9, ARL5A, CEP164, ALKBH1, SWT1, ZNF641, INTS6L, ELP1, CCL7, RICTOR, ZNF10, PLPP6, COL1A2, SCN4B, USP38, ABHD17C, RAB40C, AGO3, RIOK3, E2F6, NIPAL4, TET3, FKRP, BCAP29, UFM1, MIEF1, CDC34, IGF1R, DNAAF9, VAV3, PXT1, DPP3, BLOC1S6, DAGLA, UHRF2, WDR37, ITGB8, PRDM5, EEA1, SBK1, CALM1, TGDS, CRY2, KCTD21, RNF38, FAM135A, LIN28A, LDB1, RTCA, PARP8, TMEM121B, SEC14L1, EOGT, SMC1A, ZPLD1, PCTP, SLC66A1, SKIDA1, NR6A1, ADRB2, ICOS, ARL6IP6, GPR137, LCOR, PBX3, MYCBP, STRBP, PLA2G15, PLXND1, THBS1, RUFY3, USP21, MEIS2, ACVR1C, PCDH19, XRN1, CRK, WARS2, KLHL13, MED28, LIPH, KCTD16, ULK2, SALL3, DKK3, POTEG, ARHGEF38, GDF6, GHR, BZW1, LYVE1, THRSP, GNAL, CPD, LGR4, PRKAA2, SCD, PRRX1, BEGAIN, MLLT10, AMOT, SREK1IP1, IGF2BP3, MARCHF9, DPF2, PIGA, GPR61, RASGRP1, STEAP3, CRTAP, THRA, GCNT4, BCL2L1, HAS2, HECTD2, CANT1, KCTD10, PLA2G3, ABCC10, COL4A6, BRWD3, SECISBP2L, CPSF4, GDPD1, VSTM5, TSC1, GALE, NDST2, ACP3, HIF3A, COL1A1, NEK3, TNIK, HTR1E, BZW2, PIGU, PLEKHH1, VASH2, GPATCH3, SLC6A5, FSD2, GEMIN7, LIMD2, NRK, MTUS1, E2F2, TSC22D2, SLC25A32, STX17, ZNF879, TRIB1, PRDM1, SUCLG2, HIC1, ZNF280B, PPP2R2A, NEFM, KPNA5, CDV3, POGZ, CACFD1, APBA1, ARK2C, ZBTB16, ACER2, RRP1B, CCL3, SMIM3, DCAF15, ENTREP2, GPAT4, SLC6A1, BEND4, P2RX1, APPBP2, CCNY, XKR7, LBR, BTG2, LIMD1, DUSP22, E2F5, OSBPL3, ELF4, CTPS1, SP8, AKAP19, INPP5A, ZBTB39, LRIG3, RORC, TGFBR1, TTC31, SLC16A14, ADAMTS8, RBFOX2, HSPE1-MOB4, RUNX1T1, MAPK6, STAB2, CCR7, STIMATE, TAB2, TMC7, SEC31B, RNF7, CFL2, GPR157, SLC25A27, ZCCHC3, MSI2, GSG1L, EGLN2, ZNF202, ZNF697, CHUK, MDM4, PALM3

Column: 41598_2023_31797_MOESM13_ESM.xls-Table_S12-Unnamed_19
Caption: from SLC8A2, which were targeted to 3710 miR targets (Supplementary Fig. S4, Supplementary Table **S12**)  Supplementary Table S12
Genes (739): FZD4, GRID2IP, NXT2, ARRDC4, PARD6B, HIF3A, KCTD17, BIN3, SOST, ZBTB39, PITPNM3, IDH2, PDHB, BEGAIN, APPBP2, TTC31, GABPA, ZNF784, B3GNT7, PTPRD, ARHGEF38, TEAD3, STX17, ZC3HAV1L, PKN2, SALL3, LIPH, COL4A1, HAND1, SREK1, NID2, TRIB1, LBH, CANT1, DPH3, MAP3K13, TSPAN18, MIB1, CPED1, CALM1, CHD7, POLR2D, FRMD4B, KLHL23, IGF2BP3, KPNA4, IMPG2, BTBD9, ZNF280B, ADAMTS5, WNT9A, PPP1R16B, ATPAF1, COL9A1, PPTC7, PAPPA, SCYL3, NEK9, TGFBR1, GDF6, FIGN, SLC66A1, LMX1A, SRGAP3, GNS, BCL2L1, HMGA1, SLC25A27, AIFM1, PPP3CA, COIL, SLC2A12, GSG1L, CCNJ, GPAT4, NDST2, WARS2, LGR4, TMEM26, EEA1, MAP4K3, TRANK1, ZBTB8B, ZNF391, CCND1, ITSN1, HOXD1, UTRN, CTPS1, FAS, SWT1, MYCBP, SALL4, GHR, SBK1, MOB4, FKRP, SLC52A3, GALNT1, MED8, DUSP22, MBTPS2, NHLRC2, ICMT, TRIM17, ARL5A, DAGLA, RNFT1, RAB15, ANGPTL2, KCTD21, RDH10, IGDCC3, LCOR, TAB2, DUSP9, CACNG4, FAM43A, ZBTB10, ZSWIM4, TBKBP1, DPP3, BZW2, MSI2, CDC42SE1, CCL7, ISLR, TGDS, OSTF1, KLHL31, NRK, KPNA5, UNC5A, APBB3, CYP46A1, SLC25A18, LIPT2, UGCG, TARBP2, RALGPS1, ERCC4, POTEM, USP21, RDX, PCGF3, EPHA4, CASP3, GPATCH3, OSMR, ADRB3, POGLUT1, STK40, FNDC3A, COL4A2, FASLG, INPP5A, ZBTB26, FNIP1, PRKAA2, MARS2, SIRAL2, NAA20, UHRF2, SLC25A32, ARK2C, TMEM121B, AEN, SLC25A24, AMOT, CPEB1, TTLL4, GEMIN7, RNF20, PDGFB, SMUG1, SNX30, UFM1, CDIN1, GALE, AKAP19, LIN28B, ACP3, PALM3, SPRYD4, PBX2, POU6F2, HOXB1, SEC31B, APBA1, EDN1, TMPPE, PEG10, FOXP2, KIAA1958, SLC1A4, PLXND1, THAP9, GPR26, GPR137, DUSP4, CCDC144A, MYRIP, CCNJL, CPEB4, GAS7, HIC2, COL1A2, CGNL1, LOXL4, PALD1, DHX57, ANKRD46, RNF38, ICOS, E2F5, ACSL6, CLDN12, EDEM3, KCNQ4, SURF4, VGLL3, HK2, CHRD, ULK2, NR6A1, IGDCC4, RCN1, SKIDA1, STAB2, CPSF4, PRDM5, LRIG2, CASKIN1, ZNF879, BEND4, ARL6IP6, GOLGA7, RAB11FIP4, SNAP23, SLC30A6, IQCB1, RRM2, ADRB2, NSMCE2, CAPN3, TRHDE, BTBD3, VPS26B, USP47, CCSAP, SH2B3, WNT9B, CPD, ZNF512B, MDM4, SLC30A4, PARP8, CBX2, SENP5, MSN, CEBPD, CHRNA7, KREMEN1, CRY2, DPF2, RGS16, CDC25A, EFHD2, XRN1, CPA4, DUSP1, SLC6A15, MYCN, SLC6A5, ASAP1, PPP2R2A, GALC, SEC14L5, ZNF341, DPH1, IRS2, CCND2, GOLGA4, LMLN, GREB1L, CCDC71L, ARHGEF7, HSPE1-MOB4, PRKAB2, SKIL, YY1, SEC14L1, ATOSB, KCNC2, ARHGAP20, SLC35D2, XKR4, TNFRSF1B, MAP3K2, SCN4B, INTS6L, SEMA4C, GPCPD1, SLC60A1, SH3RF3, ARL4D, ITGB8, GRPEL2, RUFY3, DTX2, COL24A1, MGA, E2F6, TRABD, ZBTB16, PI4K2B, TMOD2, KLHDC8B, DCAF15, CRK, SREK1IP1, OLR1, CRTAP, SLC5A6, BCL7A, RAMAC, STIMATE, ELOVL4, E2F2, CTDSPL2, ESPL1, NME4, GNAL, EMB, OSBPL3, CTNS, DDI2, RNF7, DENND6A, SPIRE1, ETV3, THRA, CPEB2, USP6, ENTREP2, ZNF10, ONECUT3, SEMA4G, CHSY3, COL14A1, ABHD17C, TMC7, CLASP2, THBS1, PHACTR2, MFAP3L, CPEB3, BTG2, RB1, YTHDF3, MIOS, ZC3H3, RRP1B, SLC8A2, DTX4, WASL, PIAS4, COL27A1, MED28, GLRX, ARG2, XKR8, EEF2K, ST3GAL1, P4HA2, USP44, TMEM65, CDKN1A, SLC9A9, TRPM6, TBX5, ZNF202, COL1A1, IGF1R, RFX6, PTAFR, GAN, SLC16A10, NIPAL4, RPUSD2, MAP3K1, RALB, PRPF38B, SP8, BACH1, SUCLG2, ZNF200, PAX3, ARHGEF15, MXD1, STARD9, NME6, TMEM41A, INSR, GPR132, ARID3B, TXLNA, RORC, CCNF, ATG16L1, XKR7, TET3, LSM11, XK, TECPR2, LIN28A, SLC4A4, CACFD1, RAB40C, DYRK1A, LIMD1, ADRB1, IGF2BP2, HBEGF, ATP8B4, NPEPL1, CDC34, ATXN7L3, DDX19A, GXYLT1, PCDH20, AGO3, PRSS22, CYB561D1, CCL3, TIMM17B, UBE2G2, SLC12A9, BSND, CCR7, ZNF697, CEP164, FAM222B, IL10, CERCAM, PMAIP1, TMPRSS2, PLXNC1, ZC3H10, PLEKHA8, DDX19B, DUSP16, SPEG, GIPC1, ARHGAP28, VSTM5, TSC1, ADAMTS15, SLC20A1, ATP2A2, PGRMC1, ERGIC1, HIP1, DNAJB9, ETNK2, ACAP3, MYO1F, PRR18, CCL3L1, ZNF275, KCNJ11, RASGRP1, ZNF689, POTEG, GNPTAB, GRIK2, BCAP29, DMP1, MARCHF9, ASPNAT, LBR, FZD3, PPARGC1A, GPR63, IGF2BP1, GABRA6, CDV3, KCTD16, PBX3, PLEKHO1, ADAM15, AMER3, GK5, KCNJ3, CALN1, HABP4, SECISBP2L, BLOC1S5, SNN, PEX11B, EIF4G2, P2RX1, PRRX1, WNK3, DIAPH2, COL9A3, GTF2I, PPARGC1B, MAPK6, HOOK1, SLC30A1, HTR1E, COL4A6, PXMP4, HIC1, NEXMIF, HAS2, CD86, FBXO30, TMEM143, ZFYVE26, GNG5, GATM, IGSF1, PLD3, CD200R1, LRIG3, LDB1, CCNY, BCAT1, USP38, YOD1, SULF2, GDPD1, BLOC1S6, PLA2G15, PRKAR2A, PSORS1C2, DLST, SLC5A9, DLGAP4, RIOK3, LIMK2, SYT1, CFL2, SENP2, RBFOX1, SYT2, SYNCRIP, KLHL13, RCSD1, RIMOC1, TSPEAR, NOVA1, PCDH19, MED6, THRSP, KCTD10, CNTRL, TMEM178B, NKD1, NGF, TSC22D2, TMEM234, YBX2, CALU, ELF4, RBMS1, CACNB4, CADM2, HOXA1, ZCCHC3, KLF9, HDX, ZNF583, PANX2, ABCC10, SCD, TRIM71, VASH2, PLA2G3, YPEL2, ADAMTS8, STRBP, KCNC1, PURB, DCUN1D2, ZBTB5, SEC16B, RTL9, ITGB3, BZW1, TLNRD1, ELP1, STX3, GALNT2, STEAP3, DKK3, STOX2, AKAP6, LYVE1, AP1S1, STXBP5, LRRC8B, MYORG, IKBKE, STARD3NL, AHCTF1, RSPO2, RASL10B, RAG1, ZPLD1, LINGO1, RICTOR, CDH22, WDR37, DPYSL3, SMC1A, HECTD2, NEK3, GCNT4, CERT1, GPR61, GPR156, NHLRC3, COL4A5, BMP5, RBFOX2, SLC7A14, TRIB2, TTL, FSD2, ARID3A, CYP19A1, SOCS1, SOCS4, SMARCAD1, RTCA, VAV3, LIMD2, KLK10, CHUK, ATXN7L3B, PLEKHG7, TRIM41, KDM3A, KIF2A, NKIRAS2, COL15A1, PIGA, FNIP2, GYG2, ABCB9, ADIPOR2, MMP11, SLC6A1, TGFBR3, RUNX1T1, KCNA6, PTPRU, PRDM1, CLP1, AMT, HOXC11, GPR157, EPHA3, NUMBL, MEF2D, CRCT1, LRRC20, HS2ST1, MEIS2, MLLT10, ALKBH1, MBTD1, CSRNP3, CCL3L3, RNF44, KLHL6, ZNF641, AGO4, C3orf52, ATP2B4, CEP135, SLC16A9, RGS17, CDCA8, PXT1, PDPR, CACNA1I, IGLON5, IL13, SPINDOC, ABCC5, ZNF774, POGZ, PLPP6, MIEF1, TMEM255A, CASP5, PDE12, DNAAF9, PKIA, HMGA2, FAM135A, PRMT2IP, PBX1, ACVR1C, SMCR8, PARM1, ZNF710, NRAS, BTF3L4, CEMIP2, TNFSF9, SAMD12, ZNF516, NEFM, EGLN2, VSNL1, LPGAT1, ZNF473, PLEKHH1, S100A8, GALNT15, TP53, EOGT, SLC25A4, C8orf58, C19orf47, ZNF451, SOX13, SMIM3, ACER2, DAPK1, MTUS1, LUC7L3, PCTP, PIGU

Column: 41598_2023_31797_MOESM13_ESM.xls-Table_S12-Unnamed_20
Caption: from SLC8A2, which were targeted to 3710 miR targets (Supplementary Fig. S4, Supplementary Table **S12**)  Supplementary Table S12
Genes (691): MIB1, PCTP, VAV3, PIGA, FNIP1, LINGO1, MGA, PLEKHA8, RNFT1, NKD1, GXYLT1, ITGB8, GALC, CEP164, MLLT10, PLEKHG7, MIEF1, ABCB9, CHRNA7, CCL3L1, GOLGA4, ACSL6, NME4, RIMOC1, DPP3, AHCTF1, LUC7L3, SLC25A4, HIC2, TTLL4, SLC6A1, WNT9A, DUSP1, ABCC10, NRK, KCNJ3, FRMD4B, PDGFB, CALN1, ERCC4, CNTRL, CEBPD, BLOC1S5, MOB4, GCNT4, GIPC1, GATM, XKR8, BACH1, BTG2, AIFM1, MED8, PBX1, IL10, VGLL3, DUSP16, CHD7, PLD3, LOXL4, PKN2, SURF4, ARHGEF38, SLC30A6, ZNF10, PRR18, PIGU, KLHL23, ZFYVE26, RRM2, CASP5, STEAP3, GOLGA7, ATG16L1, PI4K2B, MEIS2, ARL5A, RBMS1, ZBTB5, PRDM1, CLDN12, CPEB2, SECISBP2L, LIPH, KCNQ4, SCYL3, TTL, NR6A1, ACP3, ZNF689, IGDCC3, ETNK2, BCL2L1, RUFY3, LRIG3, ZNF641, USP38, FAM222B, GALE, KCNC1, LIPT2, CRCT1, LIMD1, XK, SKIL, ATP8B4, RGS17, ZNF473, FZD4, PANX2, EDEM3, TMEM234, BTF3L4, AMOT, AMER3, LGR4, DPH1, THBS1, EFHD2, ITGB3, CPA4, HSPE1-MOB4, IQCB1, ADAMTS5, RTL9, TMEM121B, SLC35D2, ISLR, SLC25A32, FBXO32, SLC1A4, PRKAB2, SMC1A, SKIDA1, RNF20, MXD1, ARK2C, IGSF1, DNAAF9, BMP5, IRS2, KCNC2, CCDC71L, NRAS, OSTF1, PLA2G3, VSNL1, TET3, PKIA, SP8, HOXB1, DPF2, NPEPL1, RAMAC, ADRB3, MTUS1, HIF3A, CDC25A, HOXD1, KCTD17, SNX30, CD200R1, PCDH20, IGF1R, CASP3, SLC5A9, NXT2, NEXMIF, CCNF, IDH2, FZD3, KIF2A, ICMT, ARHGEF7, ZNF200, ZBTB16, RAB11FIP4, GPR132, TP53, ZNF202, CTPS1, ICOS, RAG1, WNK3, NGF, SLC30A4, SLC20A1, PITPNM3, ZNF710, MARS2, RAB15, HOXC11, ZNF784, PXMP4, SMCR8, BTBD9, CCL7, THAP9, TTC31, WASL, GNG5, LPGAT1, CRK, DUSP9, RNF7, TNFRSF1B, ETV3, GPR61, RB1, MAP3K1, PPP1R16B, SLC60A1, RUNX1T1, BCL7A, NSMCE2, UGCG, SNN, SLC30A1, ATXN7L3B, CPD, SLC25A24, GAS7, PBX2, CCNJ, CCSAP, SOX13, MAP4K3, ADRB2, PDE12, UHRF2, USP6, MEX3A, RDX, ENTREP2, RNF38, ASPNAT, TRANK1, TSPEAR, GYG2, C8orf58, CERCAM, CBX2, AKAP19, DDI2, COL1A1, MED6, TGDS, TBKBP1, IGF2BP2, ZC3H10, LMX1A, SNAP23, STOX2, HOOK1, GALNT1, PXT1, AGO4, VSTM5, PSORS1C2, RGS16, GNS, SEC16B, TRIM41, SPRYD4, TMC7, THRA, RFX6, SLC6A5, TMPPE, SYNCRIP, ARG2, ELF4, ZPLD1, KCNJ11, CTNS, RASGRP1, HAND1, NEK3, RCN1, SPIRE1, PARD6B, PCDH19, ALKBH1, LIN28A, DIAPH2, ABCC5, TMEM65, RNF44, TNFSF9, E2F2, OSBPL3, ADAM15, ARID3B, CHSY3, NID2, EIF4G2, DDX19B, UTRN, SLC12A9, MAP3K13, STARD3NL, MYORG, SALL3, SPINDOC, IGF2BP1, DAGLA, CCL3, EPHA4, ATPAF1, KLF9, GLRX, GDPD1, POTEM, DUSP22, COL4A6, C19orf47, VASH2, ADRB1, DMP1, CCL3L3, ATOSB, SENP5, HS2ST1, AFF2, ZNF275, CDC34, UBE2G2, PEG10, GPR157, KREMEN1, STX3, KIAA1958, CCDC144A, NEFM, ZNF70, ZNF451, AP1S1, ASAP1, SEMA4G, SWT1, USP21, TARBP2, TECPR2, DDX19A, LRRC20, SLC16A10, STAB2, PBX3, CCNJL, KDM3A, PTPRU, APBB3, PRDM5, PLA2G15, SYT2, ZC3HAV1L, MBTPS2, WDR37, CDCA8, GRID2IP, RAB40C, PRPF38B, ELOVL4, E2F6, SOCS1, TSC22D2, YOD1, BEGAIN, YY1, EEF2K, SEC14L1, SMUG1, PRMT2IP, GPR26, TXLNA, FKRP, GABRA6, PLEKHO1, USP47, POLR2D, CHRD, ZNF280B, TMEM255A, TMEM41A, RTCA, PCGF3, CPED1, MSI2, KCTD10, AEN, ANGPTL2, ARHGAP28, COIL, CCR7, COL15A1, INTS6L, NIPAL4, KPNA5, CAPN3, RSPO2, SLC8A2, MYCN, PALM3, SCD, DIPK2B, XKR7, SREK1IP1, IGLON5, CTDSPL2, KLHL31, DYRK1A, BSND, NEK9, SALL4, ARHGEF15, NKIRAS2, KCNA6, TRIM71, SLC9A9, LDB1, IL13, GALNT2, SLC25A27, TIMM17B, COL14A1, AMT, CDIN1, CRY2, ARL4D, BLOC1S6, HIC1, ESPL1, GEMIN7, PAPPA, B3GNT7, SOCS4, SLC5A6, BZW1, SLC16A14, MSN, BCAP29, TMPRSS2, STRBP, CYP46A1, LBH, PRKAR2A, CACFD1, MARCHF9, MEF2D, ARHGAP20, YBX2, COL4A1, ZNF341, RRP1B, NHLRC2, NME6, COL9A1, SLC66A1, CPSF4, LCOR, FIGN, SLC52A3, DPH3, PIAS4, LIMD2, CFL2, AGO3, PLXNC1, CLASP2, GNPTAB, VPS26B, DKK3, DPYSL3, GPR63, FSD2, SLC2A12, PLXND1, CLP1, ELP1, OSMR, EMB, UNC5A, STIMATE, CADM2, DTX2, WARS2, PLEKHH1, CYB561D1, FAS, MYO1F, E2F5, APPBP2, FAM135A, PPP2R2A, GTF2I, LYVE1, ST3GAL1, EDN1, SIRAL2, ZBTB26, RIOK3, LSM11, HMGA1, ZNF391, GPATCH3, CCNY, PARM1, GPR156, BEND4, BIN3, WNT9B, THRSP, RORC, IKBKE, CDKN1A, TBX5, DUSP4, CDH22, GHR, PRRX1, PMAIP1, IGF2BP3, LBR, CRTAP, DTX4, BRWD3, HBEGF, KLHDC8B, LIMK2, DHX57, TEAD3, HAS2, HTR1E, XKR4, ZC3H3, DCAF15, AKAP6, NAA20, TGFBR1, INPP5A, GDF6, SBK1, MED28, DAPK1, SEC31B, STK40, PEX11B, MAP3K2, PARP8, COL27A1, ZNF583, SMIM3, CBFA2T3, POGZ, ADAMTS8, CEP135, COL1A2, GPAT4, RICTOR, EPHA3, KLHL13, ADIPOR2, GPR137, LRIG2, GREB1L, ARRDC4, MAPK6, GPCPD1, IMPG2, SENP2, SLC4A4, KLK10, TMEM143, APBA1, DLST, MMP11, EGLN2, PRSS22, ARL6IP6, ZNF774, GSG1L, P2RX1, COL24A1, ANKRD46, CDC42SE1, SLC25A18, PTPRD, TNIK, ZNF879, CEMIP2, SEMA4C, TMOD2, XRN1, NHLRC3, COL4A2, P4HA2, RPUSD2, C3orf52, KCTD16, HABP4, RALB, RDH10, TGFBR3, SCN4B, TSPAN18, ZBTB39, FOXP2, DNAJB9, POTEG, CPEB1, EEA1, ERGIC1, ZNF512B, GALNT15, CHUK, TAB2, CANT1, PRKAA2, ARID3A, NOVA1, ACER2, ZCCHC3, GRPEL2, TMEM26, PTAFR, YPEL2, SMARCAD1, ACVR1C, SPRED3, MYCBP, TRABD, HOXA1, ULK2, CACNG4, MIOS, UFM1, POU6F2, CSRNP3, KCTD21, HECTD2, PLPP6, CD86, MDM4, FASLG, PPP3CA, GAN, CPEB4, CYP19A1, LRRC8B, TRIM17, PPARGC1B, ZNF516, DCUN1D2, LIN28B, PGRMC1, TLNRD1, RASL10B, FNDC3A, HMGA2, IGDCC4, PDPR, GK5, GNAL, FNIP2, SUCLG2, ABHD17C, ACAP3, SH2B3, PDHB, TSC1, SLC6A15, ATP2A2, COL9A3, HDX, SYT1, BACE2, TRIB1, STX17, CALM1, DLGAP4, SAMD12, ZNF697, USP44, NDST2, ZBTB8B, CDV3, CACNB4, PALD1, BCAT1, S100A8, BZW2, RBFOX2

Column: 41598_2023_31797_MOESM13_ESM.xls-Table_S12-Unnamed_21
Caption: from SLC8A2, which were targeted to 3710 miR targets (Supplementary Fig. S4, Supplementary Table **S12**)  Supplementary Table S12
Genes (691): MEF2D, MYORG, GREB1L, VSNL1, PRKAB2, STX3, PTPRD, HAS2, CEP164, CLASP2, CANT1, MAP4K3, RAG1, LRRC8B, BMP5, YPEL2, SURF4, GRPEL2, SLC60A1, EMB, POLR2D, DNAJB9, DTX4, IGF2BP2, NXT2, MAP3K13, ZBTB5, SOCS4, DCAF15, LMX1A, TET3, ZNF202, AKAP19, TECPR2, ARL6IP6, ARHGEF15, TGDS, POTEG, OSBPL3, CFL2, PLEKHG7, E2F6, LBR, UFM1, CDH22, BEND4, STOX2, GIPC1, CACFD1, CRK, GALNT15, SALL3, PLPP6, PTPRU, ETNK2, PRMT2IP, PARM1, GDPD1, GALC, ZBTB26, CPEB1, INTS6L, COIL, XKR8, IGF2BP1, GPR132, KLHL31, CHRNA7, ATOSB, GOLGA7, NSMCE2, AHCTF1, KCTD10, COL4A2, TSC1, CPSF4, SNN, YBX2, ARHGAP28, USP6, VASH2, TMEM143, POTEM, ZNF275, FNIP2, TRANK1, CDC34, GNPTAB, TRIM41, MAP3K2, LIN28A, NEK9, PRDM1, NHLRC2, CALN1, ARL4D, TTL, ARID3A, GALE, SLC30A1, ARK2C, AMER3, MIEF1, TGFBR1, COL1A2, CALM1, PTAFR, DHX57, TP53, ZC3H10, EGLN2, ZC3H3, IGDCC4, OSMR, CPD, GOLGA4, STIMATE, FAM222B, SOCS1, RTCA, BCL2L1, EEF2K, SLC6A15, IGSF1, SUCLG2, ATP2A2, DPF2, MMP11, PRR18, RAMAC, IGLON5, AGO4, BSND, C19orf47, CRCT1, KCTD16, SH2B3, HS2ST1, CDC25A, CCSAP, ZPLD1, ERGIC1, IMPG2, THBS1, SLC30A6, LCOR, CCL3L1, DUSP22, BACH1, FRMD4B, ZNF697, VAV3, GPR61, USP44, ARL5A, ACSL6, HECTD2, NME4, CEMIP2, ZNF70, CBX2, POGZ, ZNF10, WNT9B, ACER2, HIC1, XK, VSTM5, RUNX1T1, SPIRE1, SOX13, CDCA8, PI4K2B, E2F2, EDN1, FZD3, TMOD2, SLC25A24, CSRNP3, BCAP29, ARHGEF7, DDX19A, UGCG, BCL7A, PRSS22, GLRX, WASL, PSORS1C2, KDM3A, ISLR, PALM3, RPUSD2, MAPK6, AMT, LIMD1, CDKN1A, TBKBP1, THRSP, FNIP1, SALL4, RICTOR, CCL3, KIAA1958, PRKAR2A, UBE2G2, SEMA4C, PPP3CA, NID2, PKN2, CDIN1, DDI2, PBX1, USP47, SNX30, RIMOC1, SPRYD4, ELF4, SLC20A1, ZNF451, RORC, ZNF583, XKR7, PCDH19, TTC31, MARCHF9, NKD1, PBX3, CPA4, KPNA5, NHLRC3, ELP1, CCNJL, ACP3, SLC66A1, DUSP4, SLC8A2, TRIM71, SCN4B, ZBTB16, MIOS, BIN3, PLA2G3, CAPN3, TMEM255A, PCDH20, PDGFB, BLOC1S5, TSPEAR, SLC30A4, PAPPA, GNS, PPARGC1B, RSPO2, PIGU, RRP1B, ZNF391, NPEPL1, CPED1, DUSP9, TTLL4, SLC6A1, STARD3NL, GATM, COL15A1, SNAP23, HMGA2, APBB3, HOXA1, DIAPH2, MAP3K1, KCNQ4, ADRB2, LRIG2, ZNF516, GALNT1, TMEM26, CCDC144A, CCL7, GPATCH3, BEGAIN, DUSP16, BLOC1S6, SLC2A12, LIMK2, TIMM17B, FNDC3A, MED6, ADIPOR2, ABCC10, PEG10, PITPNM3, SLC16A10, NIPAL4, POLR3D, PDE12, DYRK1A, USP38, DDX19B, TSPAN18, FAS, CCNJ, APPBP2, PLEKHA8, AGO3, KLHL23, PDHB, LRRC20, IQCB1, SEC14L1, RNF44, LRIG3, FSD2, POU6F2, GAS7, THRA, RGS16, ZBTB39, HBEGF, LYVE1, RCN1, SLC25A27, PRRX1, SYNCRIP, PXMP4, SLC12A9, CCNY, NOVA1, LSM11, SLC4A4, COL1A1, C3orf52, NRAS, EPHA4, SPINDOC, RBFOX2, SLC5A9, LUC7L3, COL9A3, RGS17, CRY2, PKIA, GPR26, LGR4, SLC9A9, LIPH, RNF38, IL13, AFF2, ITGB8, KLHDC8B, TMPRSS2, ASPNAT, ZNF784, DAPK1, STRBP, VGLL3, PLXND1, MARS2, LBH, RBFOX1, CYP46A1, SEC16B, CACNG4, ARHGAP20, SYT1, PEX11B, MED8, IRS2, AP1S1, ZC3HAV1L, CPEB2, ANKRD46, TMPPE, IGDCC3, E2F5, PIGA, ADAMTS5, CNTRL, TRIB1, CTNS, SLC6A5, CTDSPL2, CADM2, DMP1, ABCC5, MXD1, DPP3, ZNF473, SP8, XKR4, IGF1R, PRKAA2, CCL3L3, P4HA2, BTF3L4, FIGN, AIFM1, RB1, CRTAP, SLC35D2, PCTP, MLLT10, GPCPD1, MDM4, THAP9, SMARCAD1, SEC31B, GNG5, STEAP3, SENP2, CASP3, MYCN, NRK, HAND1, BRWD3, CHUK, ETV3, HOOK1, CYB561D1, DLGAP4, ZFYVE26, TLNRD1, CYP19A1, TMEM41A, GPR157, HABP4, STK40, RNFT1, AKAP6, CTPS1, CDC42SE1, ADAM15, WNK3, CD200R1, PDP2, CHD7, COL9A1, ARHGEF38, ST3GAL1, ZNF341, TXLNA, YOD1, ENTREP2, MOB4, NGF, TRIM17, PLD3, ABHD17C, DCUN1D2, ERCC4, PALD1, B3GNT7, TSC22D2, WARS2, SREK1IP1, NEXMIF, ICMT, ZBTB8B, YY1, DUSP1, CASP5, ZNF689, GXYLT1, GSG1L, UNC5A, LPGAT1, TARBP2, PCGF3, KIF2A, RRM2, ATPAF1, FASLG, SLC5A6, KLF9, POGLUT1, TMC7, KCNC1, MSN, RNF20, DNAAF9, ANGPTL2, RDX, PIAS4, GAN, RNF7, TNFRSF1B, DPYSL3, CACNB4, HSPE1-MOB4, TMEM121B, MED28, DPH1, ZNF774, GPAT4, PBX2, AEN, ULK2, PLEKHH1, COL4A1, FAM135A, C8orf58, FKRP, HIC2, BTG2, ATXN7L3B, ASAP1, SEMA4G, GCNT4, SKIDA1, KCTD21, CEBPD, ZNF641, PLXNC1, EPHA3, RASL10B, OSTF1, IL10, KPNA4, KREMEN1, GYG2, ARRDC4, XRN1, NEFM, ADAMTS8, RASGRP1, NAA20, SLC25A32, PARD6B, EEA1, BZW2, EFHD2, BTBD3, KCNJ3, PPP1R16B, ATXN7L3, LOXL4, FOXP2, RAB40C, TRABD, DPH3, GTF2I, CCNF, COL24A1, KCNJ11, SCYL3, SIRAL2, MYCBP, MIB1, ARG2, MGA, GHR, ZNF280B, PPP2R2A, TBX5, HOXB1, S100A8, DIPK2B, SBK1, SAMD12, P2RX1, PRDM5, CCDC71L, SENP5, UTRN, NEK3, ZNF710, RDH10, CDV3, SULF2, GEMIN7, HMGA1, EIF4G2, SECISBP2L, ADRB1, WNT9A, SKIL, GPR137, IGF2BP3, CHRD, LIPT2, ATP2B4, CLDN12, LIN28B, DLST, GPR156, SLC52A3, AMOT, PGRMC1, HTR1E, STX17, IDH2, MSI2, SDK1, ONECUT3, BCAT1, ESPL1, HIF3A, TMEM234, ABCB9, DAGLA, PLA2G15, VPS26B, TMEM65, TNFSF9, KCNC2, BZW1, ATXN1L, PANX2, RTL9, ZNF512B, NDST2, RAB11FIP4, GPR63, HOXD1, PDPR, COL27A1, KLHL13, SMC1A, ARID3B, KCTD17, CLP1, RUFY3, MBTPS2, TGFBR3, NKIRAS2, KLK10, GABRA6, CPEB4, SMUG1, RFX6, GK5, GRID2IP, ZNF879, DKK3, ALKBH1, TEAD3, ZNF200, FZD4, USP21, RIOK3, UHRF2, MYO1F, ZCCHC3, INPP5A, CD86, RAB15, ITGB3, SWT1, CEP135, ELOVL4, PLEKHO1, HOXC11, COL4A6, FBXO32, HDX, GALNT2, CCR7, PMAIP1, CHSY3, MTUS1, SYT2, RBMS1, DTX2, ATP8B4, NR6A1, SCD, ICOS, BTBD9, MEIS2, STAB2, SLC25A4, LDB1, GNAL, SMCR8, ACVR1C, PXT1, NME6, SLC25A18, SLC16A14, TAB2, SLC1A4, ADRB3, SMIM3, IKBKE, COL14A1, RALB, EDEM3, CERCAM, LIMD2, PRPF38B, GDF6
